Paper: PMC9478013
Source: Rummagene, which extracts columns of genes from supplementary tables. Genes are given as human symbols even where the study used another organism, and not in the table's order.

Column: 13770_2022_Article_450.nxml--Gene_name
Caption: master mix (Takyon, Eurogentec, Saint-Jean, Belgium) for the list of genes mentioned in Table **1**  Primer sequence for the list of genes analyzed in this studyGAPDHForwardReverseSOX9POU5F1NANOGNT5EENGTHY1PECAM1PTPRCKIT
Genes (10): PTPRC, SOX9, KIT, POU5F1, NT5E, THY1, NANOG, GAPDH, PECAM1, ENG
